Source: Rummagene, which extracts columns of genes from supplementary tables. Genes are given as human symbols even where the study used another organism, and not in the table's order.

Genes (14): CCL17, CCL18, CCL2, CCL22, CCR7, GAPDH, ICAM1, IL10, MMP10, MMP14, MMP9, MRC1, MT-CO2, VEGFA
Column: 13046_2023_2643_MOESM1_ESM.docx-0-Gene_Name
Caption: Furthermore, under Real-time PCR assay (RT-PCR) of Methods section Table **1**  Additional file 1: Supplementary Table 1. Sequences of the primers used for PCR

Paper: PMC10035129
